Paper: PMC6591816
Gene lists read by software from the paper's tables and supplementary files (Rummagene). Names were converted to human gene symbols, whatever the organism studied; row order is not kept.

Column: 12931_2019_Article_1098.nxml--Unnamed_0
Caption: acute phase proteins, C-reactive protein (CRP), pentraxin-3 (PTX3), and serum amyloid A (SAA) (Table **5**)  The skin viscoelastic modulus is associated with blood biomarkers of inflammation and tissue metalloprotease activityTNFαVEFWSTNF R1TNF R2CRPPTX3SAAMMP1MMP7TIMP1TIMP2TIMP4
Genes (7): CRP, MMP1, MMP7, PTX3, TIMP1, TIMP2, TIMP4
